Paper: PMC6828649
Gene lists read by software from the paper's tables and supplementary files (Rummagene). Names were converted to human gene symbols, whatever the organism studied; row order is not kept.

Column: Table_2.DOCX-0-Name_of_the_antibody
Caption: States. Specific details of the antibodies used for IF and IB are given in **Supplementary Table S2**  Click here for additional data file
Genes (5): GFAP, GAPDH, DPF2, RBFOX3, MBP
